Paper: PMC3851999
Source: Rummagene, which extracts columns of genes from supplementary tables. Genes are given as human symbols even where the study used another organism, and not in the table's order.

Column: 2040-2392-4-32.nxml--Sense_gene_name
Caption: Of the 7**1**  Antisense RNAs to ASD-related genes expressed in the human brainFOXP1ZNF81SYNGAP1CACNA1CNIPBLVPS13BNHSDHCR7LAMP2PTENFOXG1PQBP1
Genes (12): PTEN FOXP1 PQBP1 LAMP2 CACNA1C NIPBL NHS ZNF81 SYNGAP1 FOXG1 VPS13B DHCR7
